Gene lists read by software from the paper's tables and supplementary files (Rummagene). Names were converted to human gene symbols, whatever the organism studied; row order is not kept.

Genes (740): JAK1, HLF, NFIX, IER5L, ROMO1, TUBA1A, P4HA1, RPS27L, CALU, PON2, TRIP12, DLK1, IP6K2, ARCN1, KIF1B, NRBP1, RPL36, TGFBR3, ANXA1, MBD6, FIBP, UBE2A, S100A10, UBXN1, PCMTD1, CYC1, TIMM13, BPTF, UBE2E3, UBE2L3, BET1, CPEB4, FLNA, RNF13, ARL8A, PIN4, ZMIZ1, C12orf57, RHEB, ILF2, ASNS, DDX5, ERBIN, MYLIP, RPL27A, LMNA, COX7C, H2AC16, PDGFRA, OST4, EMP3, MT-ND4L, FYN, ZNF292, MAP1B, UBB, RPL31, YIPF4, PDCD5, TUT7, COX6A1, SREK1, PSMB7, FAM204A, EFEMP2, KMT5B, CXCL14, PKM, PSMA7, NFKBIA, PSAP, RPS27A, CCDC47, STRN3, ERLEC1, HMGN3, PPIA, SEC62, RUNX1T1, RPS4Y1, RBFOX2, WNK1, MTCH2, RPL38, SLC25A6, ARHGEF12, EIF1AX, AHCYL1, CCNL2, TFDP2, TMSB10, NR1H3, SLC16A2, PPP1CC, PPIB, CELF2, FOS, BMP1, LBH, LSM5, RDX, PFDN2, KDM5B, CLK1, SMC3, VCAN, QKI, CEP350, FBN2, MAF, RPL37A, TIMM50, PHF21A, VGLL4, GPBP1, ASH1L, ASPN, EIF4A2, COL3A1, SEC11A, RPL35, ITM2B, PNRC1, IVNS1ABP, THOC2, PRRX1, HES1, NR3C1, RND3, HNRNPR, MORF4L2, ATXN2, RPL10A, GCLM, CD63, TAF10, MTCH1, CBX6, EEF2, ADGRL2, ZFP36L1, DDAH2, RSF1, PRKDC, HMGA1, RAB13, JUND, PTPN12, SEPTIN4, COL5A2, SYT11, INHBA, SPEN, COL1A1, NRN1, H2AC25, PNISR, POSTN, PPFIBP1, ACTA2, MPRIP, MYCBP2, SPTAN1, RPL27, VLDLR, KCNK2, MARCKS, ATP5PO, SNRPF, FBXO11, PCOLCE, FBLN1, HSPA5, UBTD1, TGFB1, COL6A1, ANKRD12, DNAJB6, LIMK2, ZMYND8, RPS8, FTH1, PPP1R12A, CDC34, KMT2C, IKBIP, BAZ2B, HDAC2, GTF2I, GAPDH, RAMP2, BRK1, SEMA6A, MT-ND3, PPIH, RPN2, FUT8, UBL3, BTG2, MRPS6, RPL41, COX6B1, TSPAN3, DAG1, HELZ, S100A11, APLP2, GPX4, PFN1, SKA2, GPM6B, AURKAIP1, ATP5MC1, VDAC2, ZNF706, MXI1, SEM1, PCBP2, FAM13B, HNRNPH1, ARID4B, OLFML3, RPL10L, SETD5, COX5B, TIMM8A, CPNE1, MBNL1, FKBP2, TWIST1, CTCF, S100A6, TOP2B, NF1, BRD10, MEIS1, OLFM1, ZNF593, EGR1, SPTBN1, RPL24, RTN3, MORC4, ZNF90, EBF2, NUTF2, MFAP1, TMEM120A, MT-ATP6, IGFBP4, CDK8, SAT1, UBE2H, TTYH1, GSPT1, TNKS2, ID2, PTN, TUT4, ENPP2, OAZ1, DEK, LRP6, FIBIN, CHD4, IER5, HIPK1, MARK3, CP, TUBB, SOX2, CS, NHSL2, PPIL4, RBM5, PHF12, CCDC174, PPP1R14B, IFT25, MAP2, SPARC, WAC, SSBP2, KMT2E, SERPINF1, STC1, ITM2C, LAMA2, POU3F2, PURA, SAR1A, APOE, DDX17, NRGN, SLC5A3, HES6, EID1, PSMC5, RABEP1, VIM, STMN1, DYNC1I2, STMN2, SNRPG, LRP1, RPL39L, RPL11, UQCC2, PRKAR2B, MT-ND1, ZC3H13, NIPBL, RPL35A, SGCE, NGF, NME1, SNRPE, RPL23A, SAP18, NSD3, DUSP6, PTTG1IP, DYNLL1, PARK7, TPM3, EP300, RBIS, POU3F3, SEPTIN6, HMGA2, GRIK2, TMEM158, SCFD1, MT-CYB, IGFBP5, HSPE1, COX6C, ATOX1, FKBP11, NPM1, CEBPB, FBL, TOP2A, RPL6, DNAJA1, KMT2A, ZBTB35, H3-3A, TCAF1, RPL22, SNRNP200, RPLP1, YAF2, KDM7A, SUB1, NES, ZFR, MT-CO2, MRFAP1, TENT5A, BRI3, CITED2, RB1CC1, RPS15A, CUL3, SLC38A2, PPP1R10, POLR2K, EVA1B, CBX3, BOLA3, RPS4X, GAS1, SART1, HSPD1, HOPX, DPT, LAMB2, TOMM20, RPL10, HNRNPA1, YBX3, CCS, SPRY1, PCDH18, DDRGK1, WSB1, ESD, SRSF9, RC3H2, IRF2, PUF60, MT-ND4, NFIB, TGFBR2, SNX9, PRPF8, TIMP1, PLCG2, UFM1, MAFB, ATP1B1, NAA20, CPSF6, RPL29, SNRPD2, KPNB1, VEGFA, SNTB2, PABPC1, RHOBTB3, MYL6B, ATP5MK, SH3KBP1, ZNF638, RNASEH2C, VMP1, MT-ND6, PEBP1, RPL7L1, CPLX2, ZNF503, RSRC2, PEG10, ZEB2, HSPH1, PRXL2A, INPP5F, ERCC1, LDHB, FZD2, TJP1, BCL7C, RANBP1, PDS5B, SERP1, MZT2B, JUN, MIF, ATP5MJ, RPLP2, NICOL1, PHF20, FADS1, SELENOS, BEX3, TECR, NDUFAB1, RPS21, CCDC80, PMEPA1, DESI2, CCNL1, SF3B1, ZFHX4, COL1A2, PRDX1, RPS6, NBEA, TPR, SRP14, TUBA1C, RPL28, PFDN5, CPQ, CRYAB, H1-4, SRPK2, NFKBIZ, OLFML2B, HIF1A, VMA21, DDX50, ARID5B, PSMB2, NFAT5, NUFIP2, COX4I1, PPM1G, POLR2L, DOCK11, MT-CO1, NRP1, IGFBP2, TRIM33, TPT1, SEPTIN11, TBCA, ATP6V1G1, KLF7, SEMA7A, TMEM256, WAPL, EIF1B, FTL, NSD1, A2M, MMP14, TUBB2B, WWTR1, MT-ND2, PIK3R1, UBE2S, ATRX, MT1M, FST, FAF2, RORA, ATP2B1, CKB, ALCAM, ZNF148, HDGF, TXNIP, RERE, CSRP2, TPI1, FILIP1L, MT-CO3, RPL34, ZEB1, CCNY, UQCRB, NHP2, SELENOM, ANKH, SHOX2, HERPUD1, AKAP8L, FBN1, NFKB2, RPL32, SEC61B, YY1, PGM2L1, NFIA, APP, RPS12, TCF4, GPM6A, VPS29, HOXC6, PAX3, NDUFC2, POLR2A, RPS5, CLK4, ATAD2B, RPL37, BAX, HNRNPH3, TENM4, COL6A2, TUBB2A, CREBZF, ATP5IF1, RBM39, CCND2, SP3, SRSF5, CD9, TUBA4A, RPS16, SNRPB2, SMS, PFN2, SLTM, RPL39, IFRD1, CREBRF, PA2G4, TOP1, TNFAIP8, TCEA1, WDR33, ERGIC3, ZBTB20, CFL2, TTC3, ARHGAP5, YTHDC1, BLVRB, UBN2, DYNLL2, PRRC2A, EGR3, MSI2, WDR26, ADGRL1, XRCC5, AHDC1, FBXL15, CCN1, MT-ND5, KPNA2, EPRS1, JUNB, FKBP8, HNRNPA0, COL8A1, ARID1A, DST, CCNG1, SEC61G, RANBP9, CD248, RPL13A, ZFAND5, XRCC6, ABCA1, MSN, GSTP1, ROCK1, DPYSL3, VAV3, DBI, CNOT4, MBNL2, CHD9, ZFP36, NPTN, SNRPD1, TM9SF3, YBX1, GEM, PCM1, GUK1, EGR2, PDCD10, RPL7A, CBX5, ITM2A, DDX42, MAPK1, CCNI, PGP, NCOR1, ID3, AKR1A1, RSBN1, TIMM17A, METTL23, NAP1L1, NDUFA6, PHPT1, ELOC, CHIC1, DDX6, HNRNPAB, CREB3L1, SDC2, ARL3, LSM6, REV3L, CLIC1, SLIT3, HOXC10, CNOT2, UBE2I, RPS20, FIS1, DNAJC19, ENAH, TSC22D3, FAM133B, UQCRHL, EIF3F, CDKN1C, AIP, ACTG1, WASL, H3-3B, PPP4R3B, RPS11, RPL36A, CDKN1B, RPS19, HERC1, PRP4K, DAB2IP, MAZ, ERP29, TIMP3, SMC6, LAMA4, TANC2, GLRX3, CDH11, CAPZA2, PRDX5, UBR5, TSHZ3, TMEM47, KLF13, GSN, ARLN, IGFBP7, NCK1, KHDRBS3, H2AC20, CYCS, TNRC6B, SETBP1, CDC42, EBF1, TAF15, RPL36AL, COLEC12, LGALS1, BTBD7, SASH1, RAN, CRABP1, DDX3X, IMPACT, FNDC3B, MANF, HNRNPA3, UBL4A, ITPR2, PTMS, PTEN, LMNTD1, UBN1, LGALS3, BTG1, ZNF608, HSP90AB1, CHD8, NDUFS5, CYTH2, YWHAZ, NCOA1, TM9SF2, HNRNPDL, RPS13, TRIM24, SMARCA2, CD2AP, RPS28
Column: 41467_2020_18582_MOESM6_ESM.xlsx-Co-culture_MeningCells_14dv12hr-gene
Caption: sequencing data to evaluate differences between 2D, 3D, and cocultured meningioma cells (Supplementary Data **4**)  Supplementary Data 4

Genes (327): GABARAPL2, GSTO1, TNFRSF12A, RPS26, MSH6, LRRC75A, DEAF1, DOCK6, CAMLG, COL3A1, H2AC25, PHLDB1, CDKN1C, TPT1, FEZ1, STMN1, NBEAL1, ATP5MK, SEC11C, DHX30, COL4A1, ATP5MF, PFN1, HES5, RHOB, BUB1, DCX, RPS14, RPL13A, ISG15, MT-ND6, ZBED11, CAMK2N1, HDAC7, IFITM3, MAZ, SLC3A2, EIF3E, NDUFA3, DCTN2, MAML2, HES6, BRD4, TUBA1A, RPS9, METTL16, HSPA5, MDK, MT-ND2, SEC61G, RPS19, DRG1, GLS, PHF10, PCM1, BCAP31, KHDC4, MRTO4, SERF2, VGF, CNPY1, ID1, NQO1, CCNB1IP1, BRCA1, CEBPZ, BASP1, HMGN2, HMGXB3, DCLRE1C, MPC2, RAB31, SLC5A3, RIF1, TRMT10C, TERF2IP, C8orf33, SLF2, H3-3A, DDX11, KNOP1, YME1L1, HMGA2, UBA52, OPTN, ABLIM1, RPL27A, TAGLN3, CALR, EPN2, EEF2, SRSF4, XRRA1, SHROOM3, RPL7A, NAA15, RPN1, CKB, PHLDA2, SERPINH1, LGALS1, JMJD1C, IQGAP2, PHLDA1, IVNS1ABP, PPP2R2B, TACC1, RPS29, BNIP3, GOSR2, BRD9, IFRD1, RPL15, RND2, CNKSR3, PIK3R1, ATXN2, SLC25A4, RBBP4, DNAJC7, MXD4, RACK1, ESF1, EEF1A1, TAF1D, RPL18A, SNRPB2, KTN1, SRM, DDX39A, SPATS2L, EIF4A2, LPL, NDUFS5, RPS5, EIF3J, MT-ND5, SNN, PGPEP1, RSL1D1, MT-ATP6, SEZ6, MTLN, S100A6, ATAD2, GTPBP4, CDC6, CRYAB, RPS6, DPYSL3, ERBIN, H2AC6, RPL38, RPS3, FAU, ATP6V1H, CRABP1, LGI2, SNRPF, RPL13, RPLP0, UPP1, STMN2, HSPB1, RPL3, EDNRB, RNMT, PCDH18, ITGB8, LIN7C, CRMP1, HSPD1, CLSPN, S100A4, DOCK7, C14orf132, RPS18, GNG11, NUCLEOLIN, G6PC3, COTL1, A1BG, CALB1, NRP2, TUBB2B, MLLT11, UPF2, HCFC1R1, ZNF90, RPSA, RPL9, RNF187, UBB, PDE4B, MLX, TRIM71, ITGB3BP, ALG8, NCK1, TMEM138, UBE2E3, SQSTM1, ACOT7, PGM2L1, ARRDC3, MCFD2, ARPP19, SMDT1, MAP4K3, HYOU1, DDX21, HERC2, ATP5F1E, SELENOM, MIX23, ID3, PDIA4, KIAA0586, RPL22L1, PTBP1, CD63, COL1A1, ASPSCR1, CUEDC2, STT3B, JUND, ALYREF, TIMP1, MTREX, MRPS6, BTG1, LHFPL6, IQGAP1, PCOLCE, COX8A, PNRC1, AAK1, PRSS23, IRF2BPL, AKAP12, DUSP6, TLE4, DCBLD2, TAF7, GNAS, FTH1, CCN2, RPL11, COL4A2, TXN, ETV5, COL5A2, BCAT1, MEST, POLR2L, PRTG, RPL10A, RPS3A, PBX3, RPS20, NRGN, SEM1, RPS4X, SLC38A2, UBXN1, RBMS1, COL1A2, RPL10, CWF19L2, FAM89B, DNAJC4, CPE, RPL39, SPRY1, ATP6V0E2, ELAVL2, CNOT9, RER1, TXNRD1, DENND2B, TFPI2, CDH11, GAL, RPL18, MT-CO3, MAP2K2, PTMS, RPL30, PCBP4, DYNC2I1, NR2F1, EPB41L2, RPL19, SOX3, ETFB, PDIA3, NOP58, DNAJC19, NMU, TBL1XR1, DNAJC1, TMA7, DUSP4, TRA2B, TUBB, BAALC, SPRY4, RPS11, PUM3, EIF3H, FNBP4, SRFBP1, RPL8, KIF2C, ALKAL2, ATF3, DIAPH3, DOK5, UQCC5, EPB41, DHFR, PCDH8, RPL23, POLR1F, DDX6, ODC1, SCAND1
Column: 41467_2020_18582_MOESM6_ESM.xlsx-Co-Culture_Astrocytes_14dv12hr-gene
Caption: sequencing data to evaluate differences between 2D, 3D, and cocultured meningioma cells (Supplementary Data **4**)  Supplementary Data 4

Genes (377): TFAP2B, IL33, SLC24A4, DNAJC6, TOP1MT, DDN, WNT16, KLHL4, RPL26, GPC3, PLA2G2D, CD3E, CHRDL1, RASEF, SIM2, IKZF3, RPS11, BTLA, RPL18A, WDR75, EEF1D, LRRC3B, PCDHA1, PCLO, SYT16, RPS2, CCL5, DOC2B, RPS15A, GABRA1, HCN1, RPS3, ZNF521, TMOD2, DPP10, GOLGA7B, FAXC, GRM8, TTYH1, CD8A, UBASH3A, RPS29, TNFSF13B, ASXL3, IL12RB1, AKAP6, EML6, ITGAL, SCT, KLK8, CTSV, MAP1A, RPS25, TNIP3, CTNND2, IL2RG, FHOD3, LYZ, PTPRZ1, CXCL11, BEAN1, UPP2, OR2B6, RPH3A, FBN3, B3GALT2, TAFA2, SLF1, MRAP, HLA-DQB1, SLC27A5, HSH2D, GRIK3, IHO1, MOG, ELOVL7, CLVS1, RPL14, RPL8, TFPI2, CCR5, LRP8, TYMP, TTLL7, SOX5, FGF19, CD300LG, RPL34, STC1, TC2N, CDH10, KANK4, LYPD1, NEK5, ELF5, SKAP1, KLK11, RPL35A, HINFP, LHX6, RPL27, DRC1, POU5F1, LHX4, PTPRR, RPS20, KLRG2, IDI2, TEX19, SCRG1, CD96, AHCY, JAML, SH2D1A, FABP6, PTPN22, B3GNT8, DLX4, OSTC, COL28A1, SLC6A12, PPP2R2C, COL4A3, IL18RAP, CES1, TAF1D, TBC1D10C, SULT1E1, RPS27A, HHATL, DTNA, SFRP4, ATP1A2, CCL17, MYB, ISM2, SEC11A, CNDP1, CD300LF, KLHDC8A, RPS6, CHIC2, LY9, BYSL, PCDH17, RPL27A, GRIN2C, TRMT9B, RPL22L1, SULT1B1, RPS5, RPL28, FCN1, SLA2, GCH1, CFAP74, GBP2, CTLA4, MAP3K9, CXCL10, GBP4, PHACTR3, CRTAM, PDE1C, CXCL13, H1-3, RXFP1, MCOLN2, GSTA1, LMAN2L, DLGAP2, KIAA0319, RPS19, SLC1A2, RIT2, NCF1, SPESP1, EGR3, PAG1, ZNF581, RPSA, KLK5, EPHX3, SP140, RPS15, SLC24A2, PIK3R1, APOD, NOP53, LRRIQ1, SLC27A6, ST6GAL2, REM1, RPL18, UQCC2, NRSN1, CDH2, CYP26A1, HBG2, ACTN2, EXOSC7, RPS24, NRIP3, EDIL3, TGDS, GLYATL2, RBP5, PLAAT5, PPP2R2B, GCSAM, RPL30, ST8SIA5, NALF1, TLL2, IL7R, COLGALT2, FAU, PAMR1, TRIM9, NDRG2, NIM1K, SPOCK1, C16orf54, PTPN7, DUOX1, EPPIN-WFDC6, ILKAP, FCMR, ADRA1D, COMMD6, RPL7A, CLSTN1, GPR75, CD27, RPL13A, TATDN1, RPL39, RPS9, RPL37A, KLK7, ABCG2, LCK, RPS7, ZNF236, RPL38, ADCYAP1, PYHIN1, PEG3, CTXN2, CCDC184, UNC80, HAPLN3, PKIA, TUNAR, SIRPG, TSPAN1, TEAD2, ICOS, THRSP, ANGPTL1, PON3, TDO2, SPOCK3, SLC1A6, ELL2, RNF180, H2AC8, MYL2, CCL19, GPR171, GATA5, GPM6B, WT1, GTPBP8, TDRD1, KCTD16, SLC35F1, RERG, RPL23A, HLA-DRB1, MYRFL, CNTN2, BEX5, PSD3, LCP1, TNFRSF9, RPL35, ELOVL4, KIAA1210, GBP5, CA4, RPL23, GDA, SPN, RPS3A, SPSB4, WNT11, DLX6, RPL19, ZC2HC1C, ZBED2, FANCG, NUDT12, RPS17, CYP19A1, TRMT112, TAF1A, GFAP, ANXA2R, SIT1, RPL24, PAM, ATP1A4, KCNQ4, PDE3A, TBX1, CALHM6, FMOD, ZNF263, NAGS, DNAH11, SERPINA5, VAX2, CDH20, FOSB, HBE1, RPS16, RPS13, POU3F2, PTPRB, PCDH9, BNC1, RORB, SLC35F3, GFI1, LRAT, PMP2, GJA5, ADAMDEC1, CHI3L1, BTN3A3, KCNK15, NCAN, ZNF365, CD8B, SLC39A12, EEF1B2, SUCNR1, ADRA2B, ETNPPL, SLC51B, PSD2, NEDD4L, CNTN6, FBXO15, KIF1B, RPUSD4, RPL12, GNLY, MAP7, CUBN, CLEC10A, RPLP0, GRAP2, TLR8, HLA-F, PCDHGA3, RPL29, KCNN2, RPL31, PLPPR4, GUCY1A2, RPL37, AMER2, SCML4, RGL4, AZU1
Column: 41467_2020_18582_MOESM3_ESM.xlsx-ADC_HighGrade_DESeq-Supplementary_Data_1_RNA_sequencing_of_spatially-defined_meningioma_samples_according_to_ADC_values
Caption: meningiomas, dichotomized at the mean ADC value (Fig. 3c). We identified a total of **1**  Supplementary Data 1

Genes (68): ZFP36L1, IFITM1, BNIP3L, CEBPB, GSTM3, HOPX, HIF1A, SCAND1, MT1E, CDH11, S100A6, CRISPLD2, ITM2B, COL3A1, PRDX5, S100A13, FAM162A, FNDC3B, VEGFA, MT1M, SAT1, KDM5B, BLOC1S1, VIM, SELENOM, RPS27, SPTBN1, PTN, EEF1A1, BTG1, C12orf57, MT2A, PLPP3, APP, IFITM2, RORA, COL1A1, TIMP3, ERGIC3, TCF4, PCOLCE, FBN1, OGT, REV3L, IGFBP7, IFITM3, RPL10, MMP23B, EFEMP2, SPRY2, COL5A2, MMP14, MAGED2, SERF2, TIPARP, ERRFI1, NENF, YPEL3, SPARC, VCAN, FN1, CREB3L1, THBS1, TIMP2, COL1A2, COL4A1, MT1F, EVA1B
Column: 41467_2020_18582_MOESM5_ESM.xlsx-2D-Supplementary_Data_3_In_vitro_meningioma_and_organoid_single_cell_RNA_sequencing_cluster_marker_genes
Caption: Our data demonstrate that **3**  Supplementary Data 3

Genes (238): NUTF2, HNRNPF, CDCA8, FKBP3, PPID, PA2G4, ADSS2, GSPT1, H2AZ2, SNRPF, CKAP4, CCT6A, EIF4G1, NOP58, SNRPG, JPT1, RAD21, GMPS, PRMT1, JUN, ANP32B, CKS2, ILF2, RBPJ, INCENP, PSMD7, INHBA, UBE2D3, NAP1L1, CDKN3, SF3B6, ACTB, SLTM, CNBP, CDK1, SET, PARP2, PPP1R11, SMC3, PSMD1, H2AC16, DDX5, PRKG2, HNRNPR, IFRD1, CCDC88A, NAA15, ACTN1, HELLS, MANF, MSN, LSM5, CCT8, SRSF7, CLIC1, LARP7, IMPDH2, H1-0, DIAPH3, HNRNPA3, TFDP1, HNRNPDL, H1-4, CCDC34, HNRNPA0, RAN, PCNA, TMPO, CACYBP, LIMK2, GJC1, STMN1, RBBP7, MAGOH, ANP32E, ANXA1, SUPT16H, TPM1, ACTL6A, SMC6, SMC2, S100A10, SRRM1, TPX2, MND1, NUP43, TUBG1, USP1, SFPQ, TUBA1C, SGK1, SRSF1, CCNB1, HINT1, KIFC1, SNRPD3, TUBA1A, SMARCA5, ACTA2, SNRPD1, EXOSC8, CCNB2, PLK4, PSMC5, NR2F2, CTCF, PRRX1, EIF5, YBX3, HMGB1, TES, SMCHD1, ATAD2, SNRPE, SMC4, UBE2C, CDC20, BCLAF1, TUBB, RWDD1, KIF2A, AK6, EZH2, SRPK1, MBD2, DNAJC2, TPM3, H2AC25, LMNB1, HNRNPU, KIF20A, PFDN6, YBX1, AHSA1, UBA2, CALM1, ACTG1, TSN, RRM1, PSIP1, UBE2S, EWSR1, HDGF, NUCLEOLIN, HNRNPM, TCP1, TPR, SMS, TXNL1, RDX, H3-5, ESD, NME1, GCLM, SERBP1, PTMA, DKC1, SNU13, PFN1, MRPL18, CENPF, FUBP1, SRSF2, PPP1R14B, CRABP1, AMD1, HPF1, NPM1, PSMD11, SUZ12, ALYREF, BASP1, H2AC4, H2AZ1, HSP90AA1, TUBA4A, MAGOHB, FKBP4, FBL, HMGA2, SUMO2, MCM7, FST, H2AC14, H3-3B, DPYSL3, HMGN2, CNIH4, PRIM1, SMC1A, DYNLL1, DKK2, RBMX, YWHAE, TUBA1B, MCM3, SRSF3, SELENOH, RFC3, UBE2I, EIF4E, CDC40, XPO1, LSM6, CDCA3, EMP1, NASP, PPIH, HNRNPAB, HNRNPD, PLEC, CALM2, NSMCE4A, TOP2A, ARPP19, HNRNPA2B1, TUBB4B, SYNCRIP, NOP56, CBX5, NUCKS1, CKAP5, SSRP1, ASF1A, DPY30, UCHL3, UBQLN2, TEX30, LMNA, PTGES3, HMGB2, DEK, SRSF10, TRA2B, RANBP1, KIF11, TCERG1, CFL1
Column: 41467_2020_18582_MOESM5_ESM.xlsx-2D-Unnamed_8
Caption: Our data demonstrate that **3**  Supplementary Data 3

Genes (386): AIFM1, EMC9, CCDC47, ATP5MK, ATP5F1A, NAA20, NDUFB9, MGST3, HIBADH, HACD2, EIF1AD, CAVIN2, MKLN1, HAGH, TOMM20, PANK3, PSMB3, LONP2, IMMP1L, ABCE1, ARMC1, HSPD1, PDIA4, DLD, EIF3D, ATP5F1E, CTR9, ALAS1, PSMA5, FAF1, PPT2, PRPF40A, PSMB5, COX5A, MRPL20, TAF15, SERP1, HSPA9, PEX16, ISCA1, ATP5F1C, AKIRIN1, H2AC20, SCD, RBIS, RPS6KB1, PSMB6, SH3GLB1, SORBS1, RAB14, ETF1, FH, OLA1, PPARG, GLUD1, MPC2, VKORC1L1, PIN4, NRP2, PNN, PSMD14, S100A1, IDH1, MCEE, DLAT, EIF4E2, PGP, PSME3, CS, TXLNG, MDH1, PSMA3, MRPS15, PSMB2, SGCD, ATOX1, PLAAT3, KGD4, CCT3, CUL2, UXT, RALA, C1QBP, NDUFAB1, DENR, PSMD13, DYNLL2, ELOC, ATP5PF, ESF1, EPRS1, ARF1, UQCRC2, DDX3X, DNAJC19, HPR, SLC25A4, NHP2, DNAJC3, CYCS, ZCRB1, FABP4, UBE2L3, PSME2, OPA1, MRPS14, BOLA3, MRPL12, ATP6V1G1, EMC7, FKBP2, EMC2, IMMT, UBE2K, METAP2, COX5B, DPM1, STK39, RTRAF, FMR1, PPP2CA, NUDT8, PHF10, PLIN1, PDHA1, TIMM8A, SRPRA, MBNL1, VMA21, COX17, MRPL21, VDAC2, TIMM8B, PRKAR2B, NDUFV2, MED8, PMP22, AKR7A2, DGKH, PSMD2, NDUFS3, CCDC80, ZHX1, EHD1, WDR74, ATP5MG, CHCHD3, TST, REEP5, CALR, NDUFS2, IDH3B, UQCR10, ATG3, MAT2A, COX7C, LMO4, NDUFS1, PSMA7, TMEM208, SLC25A39, MRPS16, LPGAT1, HSPA5, COX6A1, AP3S1, ACAT1, OLFML2B, DNAJA2, MOCS2, ADIPOQ, NDUFB6, CNBP, APLP2, PIK3R1, SH3GLB2, TIMM50, TMEM120A, NDUFB7, SMDT1, ARL4A, CYC1, MTX2, KMT5A, PSMD12, NDUFB11, ROMO1, RPLP2, PSMC1, ATP5F1B, ACSL1, TMEM147, TOP1, MRPL35, HSPA4, CCND2, SMAP1, DAB2IP, FAM241A, MTRES1, LIAS, UQCRHL, NDUFB10, G3BP2, PPARGC1B, RNF11, SLC35B1, LEO1, MRPL2, POMP, COX14, APOO, TMBIM6, EIF2B3, GLUL, ATP5MC1, PSMC4, VPS29, PSEN2, MTCH2, C1orf122, NCOR1, ZEB2, CA5B, SLC25A5, PRDX1, ERGIC2, ZNF706, ERO1A, NDUFA2, AGPAT3, MRPL22, RBPMS, EDF1, ASNS, UQCRB, SPCS2, SAR1A, UQCRC1, BZW2, CIB2, NDUFA8, MRPS18C, STT3B, RTN3, CDKN2C, COPS5, PDCD5, SEC11C, PGRMC2, SLC25A1, CBR1, MRPL11, MTSS2, PSMA4, HSD17B10, LPL, SSB, NARS1, NOP10, ANGPT1, TMED5, OXCT1, HIPK2, SSBP1, JARID2, LSM12, VDAC3, YWHAB, EMC6, CDC34, MGAT4B, DNAJC15, CYB5A, PFDN2, OST4, DERL1, TIMM17A, PSMD6, DGAT2, PSPH, MLEC, FMC1, EIF3A, MALSU1, RPL36AL, HSPE1, ATP6V0B, UQCC5, ESRRA, ETFRF1, RHEB, CPEB4, CHPT1, PHB1, CYRIB, MTDH, SUCLA2, ABHD5, C15orf61, ATP5MC3, KCMF1, ALAD, CAPRIN1, ARPC5L, NDUFA12, GHITM, NDUFS8, ACBD6, PTEN, ATP5PB, NFIA, RRS1, TIMM13, EIF3J, PNKD, FCF1, MRPL27, NDUFV1, LMAN2, ETFA, TIMM10, NRIP1, NDUFA6, MAPK6, COX8A, RPL9, ITGA6, MARK3, UBE2A, DOLK, EMC3, POLR1D, COX6B1, ARHGAP29, MRPL4, PSMB7, MRPL15, POLR2L, SLC25A3, TAX1BP1, IDH3A, CISD3, REXO2, RPL27, GNA11, LAMTOR4, NDUFS4, LPCAT3, OSBPL1A, RARS1, ZRANB2, SNF8, COX7A2, RGS2, LRRC59, MRPS30, PSMD4, EIF2S2, SUCLG1, AK2, PHB2, BBLN, TOB1, SDHB, TRAF4, MCTS1, TOMM70, POLR2F, CANX, TMA7, NAMPT, ADIPOR2, MTA3, ADRM1, CMPK1, GPCPD1, ME1, ETFB, GPX4, DDX51, LDHB, DCUN1D5, CCSER2, PARL, NAA50
Column: 41467_2020_18582_MOESM5_ESM.xlsx-2D-Unnamed_16
Caption: Our data demonstrate that **3**  Supplementary Data 3

Genes (173): CD81, RAC1, EID1, ARID4B, SLC3A2, SELENOW, ATP6V0E1, FERMT2, RPS28, PTS, RPS2, NDUFA1, GTF2I, BEX3, PEBP1, CHCHD2, TUBB2B, RPL18, ISCU, B2M, RHOC, CST3, MRPS6, CD99, RPS4Y1, ATP5MF, MRPS26, GPM6B, TLE5, CDKN2A, CIRBP, MRPL51, RPL6, UCHL1, MT-CO3, PHLDA1, NDUFC2, CCNI, NUPR1, IGF2BP2, GUK1, SOX2, FABP7, MDK, RPL36, UQCRH, COX7B, BRK1, SOX4, RPS19BP1, APOE, PHPT1, NDUFB2, EBPL, TMBIM4, SRI, RAB13, GCHFR, PGAM1, CSTB, MT-ND3, MT-ND5, PRDX3, MAP1B, RPS26, ELAVL1, HMGN1, MT-CO1, PPT1, CD63, MZT2B, TSPO, DSTN, IGFBP2, SH3BGRL3, MRPL36, RCN2, NDUFC1, RPS15A, S100B, MYL6B, MT-ND2, NDUFB4, PTPRZ1, FKBP8, CDK4, DBI, COMT, NME4, SCG2, FTL, CDH2, TXN, DCTN2, SPARCL1, AP1S2, SQSTM1, JTB, KRT10, MT-ATP6, COPS9, NDUFAF8, RPL29, MT-ND4, SLIRP, SLC1A3, SLC25A6, NDUFS5, MESD, COX6C, RPL21, SYNM, TXNDC17, SRP14, CDKN1A, GTF2H5, RPS16, RPL7A, ATP5MJ, PEA15, SPCS1, CKB, MT-CO2, TBCA, MTPN, MT-ND1, MT-CYB, RPL39, TKT, WDR26, COXFA4, LAMTOR5, DDX18, GOLGA4, PARK7, ODC1, UQCRQ, NES, MAP1LC3B, ATP5ME, ATP5F1D, NDUFB8, ANXA5, AP2S1, CAST, MICOS10, AQP4, BANF1, PPDPF, CSRP2, RPS29, MDM2, VEGFB, STRAP, BRI3, COLGALT2, HSBP1, CLU, COMMD6, ATP5PO, AURKAIP1, RER1, RPL41, PDCD6, NDUFB3, C12orf75, BZW1, GAL, HIGD2A, DAD1, MPC1, COX4I1, ALG5
Column: 41467_2020_18582_MOESM5_ESM.xlsx-2D-Unnamed_32
Caption: Our data demonstrate that **3**  Supplementary Data 3

Genes (163): RXFP1, NCAN, NIM1K, CNDP1, LHX6, NRIP3, CA4, MAP3K9, SLC6A12, LRRIQ1, LHX4, CNTN2, DNAJC6, CTNND2, ELF5, PPP2R2C, PLAAT5, POU5F1, PHACTR3, AMER2, PSD2, GRM8, SYT16, GPR75, FBXO15, PDE1C, CYP19A1, ELL2, EDIL3, PCDHGA3, PCDH9, DNAH11, COLGALT2, SCRG1, ZC2HC1C, ZNF236, SLC1A6, CHRDL1, PKIA, MOG, SPESP1, STC1, AKAP6, ELOVL7, GDA, LRP8, NDRG2, SIM2, APOD, POU3F2, SPOCK1, PCLO, NALF1, MAP1A, ADRA2B, CTXN2, GFAP, RPH3A, CDH2, PAG1, TLL2, GPM6B, PAM, TMOD2, ELOVL4, DLGAP2, CDH20, DDN, ADCYAP1, KIF1B, RERG, CDH10, GABRA1, DLX6, MAP7, TRMT9B, SOX5, RNF180, EGR3, FAXC, REM1, RASEF, SPSB4, PEG3, ST8SIA5, PSD3, PTPRR, DRC1, LYPD1, PLPPR4, PTPRB, NUDT12, HCN1, KLHDC8A, SLC24A4, FHOD3, UNC80, DOC2B, ZNF521, ACTN2, SLC1A2, TFAP2B, KIAA0319, TTYH1, PPP2R2B, PCDH17, WNT16, SLC39A12, SPOCK3, ATP1A2, ST6GAL2, TRIM9, LRAT, DPP10, PMP2, NEK5, GLYATL2, SLC27A6, NEDD4L, TAFA2, ZNF365, CFAP74, CLVS1, KCNN2, ATP1A4, COL4A3, FOSB, MYRFL, RIT2, HHATL, GRIN2C, SERPINA5, PIK3R1, ANGPTL1, SLC35F3, BEX5, SLC35F1, KCTD16, PTPRZ1, CHI3L1, LRRC3B, PON3, EPPIN-WFDC6, TDO2, EML6, COL28A1, SLF1, ETNPPL, GOLGA7B, TTLL7, SLC24A2, GRIK3, UPP2, TDRD1, NRSN1, DTNA, CCDC184, ASXL3, KLHL4, GUCY1A2, B3GALT2, RORB, CLSTN1
Column: 41467_2020_18582_MOESM5_ESM.xlsx-2D-Unnamed_40; 41467_2020_18582_MOESM5_ESM.xlsx-3D_12h-High_ADC; 41467_2020_18582_MOESM5_ESM.xlsx-3d_14d-High_ADC; 41467_2020_18582_MOESM5_ESM.xlsx-Co-culture_12h-High_ADC; 41467_2020_18582_MOESM5_ESM.xlsx-Co-culture_14d-High_ADC
Caption: Our data demonstrate that **3**  Supplementary Data 3

Genes (129): RPS14, COL1A1, RPL23, RPLP0, RPL37, RENBP, GNG11, RPL34, RPL10, COL5A2, YPEL3, EGR2, OGT, RPS24, FAU, RAMP2, RPS4X, CRISPLD2, GAS1, RPS9, COLEC12, DDAH2, NR2F2, RPL7, EGR1, RPS21, S100A13, NENF, FBN1, RPL22, ERGIC3, TMEM258, CAPG, NDUFA6, COL6A2, TPM2, RPL27A, JUNB, PCOLCE, TCF4, RPL35, RPS27, COL3A1, EFEMP2, ZMIZ1, RPS12, EMP1, S100A6, SP3, RPS5, FSTL1, S100A4, RPS3A, SSBP2, NFIX, UBA52, RPL28, RBMS1, RPL22L1, RND3, BLOC1S1, MT1M, VCAN, COL5A1, KLF7, NR2F1, GAPDH, MT1F, LIX1L, PLPP3, C12orf57, WLS, ASAP1, MBNL2, NBEAL1, FN1, IGFBP7, RPL35A, RPL13, RGS2, RPL11, SPARC, MAGED2, PHF21A, RPL37A, BGN, TIMP3, SCAND1, SELENOM, EIF3F, EEF1A1, MT2A, FAM162A, BDNF, LRP1, RPL30, COL1A2, RPL24, SLIT3, RORA, ANKH, P4HA1, CREB3L1, MMP14, BNIP3L, MT1E, GSTM3, RPL10L, TIMP2, LAMB1, HIF1A, BMP1, PPP3CA, RPL18A, THRA, FOS, SERF2, COL16A1, RPL10A, EIF3H, ERRFI1, RPL36A, ZNF90, SDC2, COL4A1, RPS20, PRELID2, GPX3, CEBPB
Column: 41467_2020_18582_MOESM5_ESM.xlsx-3D_12h-gene
Caption: Our data demonstrate that **3**  Supplementary Data 3

Genes (357): TOPBP1, POLD2, PSMD12, SMCHD1, UCHL5, HNRNPAB, ABCE1, TUBB, IMMT, NUCLEOLIN, H1-0, HSPA5, S100A10, H1-4, GNB1, HNRNPF, TAX1BP1, WBP11, HNRNPM, PPP1R14B, U2AF2, NMD3, SSB, THYN1, PSMD1, EMG1, SMC4, CCT5, EIF4E, YBX3, NOP56, SRSF10, PPP2R2A, PSMB5, USP1, DKC1, PLK4, ELAVL1, SFPQ, CENPE, TIMM50, NSMCE4A, TUBB4B, DNAJC2, HMGA2, GSPT1, HINT1, SRSF2, SRSF3, SMC1A, UCHL3, AK6, TPM1, RDX, HNRNPA3, UBE2L3, TOP2A, RANBP1, PSMD14, SUPT16H, EIF4G2, MRPL2, FBL, STMN1, ASF1A, ZNF326, RWDD1, AHSA1, H3-3B, H2AZ2, TPM3, WDR12, CACYBP, TUBA4A, MCM7, KIF2A, H2AC14, SNRPD1, HTRA2, CCNG1, LRRC59, DEK, DNAJC8, PRMT1, CRABP1, PSIP1, HNRNPR, MAGOH, PARL, HNRNPD, CENPF, PSMC6, GTF2F1, CCDC88A, SNRPG, SRSF11, ENY2, EIF3A, HNRNPDL, KIFC1, HMGB1, SMARCA5, RBM42, PGP, TFDP1, NPM1, SMC3, SRPK1, EIF5A, CUL3, H3-5, UBE2D3, MED19, KPNA4, KCMF1, SGK1, ERGIC2, PRPF40A, EED, DNAJA1, UBE2I, SERBP1, SSBP1, EWSR1, EIF6, IFRD1, AZIN1, GMPS, EZH2, LUC7L3, PPP1R11, HSPA4, KRAS, ANP32E, H2AC16, G3BP2, RBM8A, CHCHD7, POLR2F, CLIC1, DYNLL1, HMGB3, LMNB1, CENPK, ANP32B, CALM1, HMGA1, EIF3J, TUBG1, SRRT, CDCA3, UQCC2, ATAD2, PSMC3, IMPDH2, PSMC4, UBA2, LSM5, PPP4R2, CCT8, SF3B6, PSMD2, FKBP4, SNRPE, RBM17, JPT1, PFDN6, AKIRIN2, PPIH, SF3B1, AMD1, CDKN3, KIF11, NME1, TCERG1, ETF1, CCNB1, KIF20A, MACROH2A1, NOP58, FUBP1, HMGN2, CNIH4, CSNK2A2, LSM6, H2AC4, PPIG, SRRM1, KIF5B, UBE2C, PSMB3, TUBA1B, LUC7L, IER5, CBX1, TPX2, SRSF6, ZCRB1, LSM12, CDK1, PARP2, RBPJ, INCENP, HPF1, SMC6, CKAP5, NAA15, DENR, RBMX, SRSF1, CKS2, PCBP1, SMC2, ALYREF, USP14, SUMO2, SNRPD2, LIMK2, HMGB2, PCNA, TES, HSP90AA1, PIN4, RALA, PRKG2, UBE2S, SNRPD3, GJC1, DIAPH3, AAAS, RPP30, SUZ12, TMPO, MANF, SNRPB, TUBA1A, ZNF706, DDX5, HNRNPC, RAP1B, HDAC2, MND1, SF3A3, PPID, MAGOHB, ARPP19, RFC3, HNRNPU, PSMB6, YY1, PSMC1, PSMD11, SNRPF, XPO1, SET, RAN, ACTL6A, HSPD1, CYCS, ANXA1, PSMC5, YWHAZ, TXNRD1, CYC1, BAX, CALM2, PSMD4, CTCF, HNRNPA2B1, MTDH, HNRNPA0, SNU13, UBQLN2, NUTF2, NUCKS1, PTGES3, HDGF, TUBA1C, TCP1, CDC34, MCM3, METAP2, YWHAH, JUN, ESD, TIAL1, HSPE1, DYNLL2, KIF4A, SMNDC1, MSN, RRM1, PDCD5, DPY30, LMNA, PFN1, SRSF7, EIF1AD, CDCA8, TOP1, EIF1AX, SCAF11, PSMD7, UTP3, PA2G4, PSMA4, EIF3D, CCNB2, PLK2, ZNF207, UBE2K, DAZAP1, CDC20, DNAJA2, DCTPP1, SF3B2, TRA2B, NFYB, PSMA3, CNBP, PRRC2A, NASP, NUP43, VPS36, PSMD6, BRIX1, YWHAE, WDR74, H2AC25, CWC15, ARF1, ACTB, GALNT1, PNN, SYNCRIP, H2AZ1, BZW1, UBE2N, CCT6A, INHBA, PTMA, EIF2S1, FKBP3, TSN, ELOC, CYRIB, CKAP4, NFKBIA, HNRNPK, MPHOSPH10, PHB1, SSRP1, EIF5, NAP1L1, CCT2, RAD21, TXNL1
Column: 41467_2020_18582_MOESM5_ESM.xlsx-3D_12h-gene_1
Caption: Our data demonstrate that **3**  Supplementary Data 3

Genes (516): RPS4Y1, BCAP31, MT-CO1, PSAP, TMEM223, LDHA, SAMD4B, JAK1, ARL6IP4, LAMC1, MRPL11, RTN3, NUDCD3, MFF, PPP4R3A, MT-ND5, SKP1, ATP5MF, PRDX1, TPM4, NDFIP1, USP46, PRPF38B, TMEM60, PABPN1, COX7B, NDUFB3, CLTB, PSME3IP1, SPRY2, CAMTA1, IKBIP, RAB5A, GLG1, DNAJC14, RPL29, PKN2, RAB13, HNRNPUL1, MT-ND3, EIF3G, CAMSAP2, CLPP, MEIS2, CDKN2A, COXFA4, KPNA3, WWTR1, DDX10, SOX9, DYNC1LI2, SF3B4, POLR1H, VAMP7, POLR2J, CLU, TP53BP1, RABGAP1, STRAP, COPA, EFCAB14, FTL, LRCH3, MAP1A, ARIH1, TIMCC, GADD45A, CD81, EIF2B3, LSM7, AKIRIN1, DDX17, ST13, GNB2, DHX16, BRD4, COX6C, TM2D3, PPP2CA, MRPS11, RPS15A, RSF1, ANP32A, ATP5PD, DDB1, SSR1, CUX1, ATP2A2, XPOT, PAK2, ARPC5L, CYB5A, GOLM2, PUM1, DAD1, COX7A2, EXOSC7, PCDH19, AP1S2, ATP6V1D, DUSP6, RNF13, SERPINH1, MAP2, LCOR, KDM5C, SAP30BP, DYNC1H1, RPS26, NAV3, RPS2, PRKAA1, TRIR, PRDX2, LSM3, FUS, GRB2, CAMK2D, TIMM8A, EIF5A, PEBP1, EID1, TRIM44, ERBIN, MED8, GCSH, UQCRB, CWC25, PDZD8, VAMP2, BAG1, ARID1B, MRPL34, IP6K2, ATP6V0E1, BRI3, UCHL1, DOCK1, CHD1, LRRFIP2, RBP1, UFD1, DDX24, UGP2, BUD31, METRN, NDUFB4, MYO5A, UBE2M, CD63, RABAC1, MT-ND2, TUSC2, SLC39A10, NDST1, HNRNPH1, GNAQ, SESTD1, AURKAIP1, FAM76B, ARHGAP29, HMGXB4, SNRPB2, GPM6B, EIF2S3, TUBB2B, PHF23, NDUFAF3, EIF3L, MT-ND1, GFPT1, COMT, MLEC, APEX1, DCAF13, C6orf62, PPP1R12A, TXNL4A, TGFBI, CSNK2B, MTPN, CD59, SSR3, TMEM59, SELENOT, GALNT11, GPC4, KLF3, TNPO1, ZFAND6, TMEM160, ATP5ME, FKBP2, CEBPZ, FABP7, PTP4A2, TMEM179B, SEC11C, SMURF2, PPDPF, RPS28, B2M, SSU72, IGFBP2, PAIP1, PARK7, YME1L1, RPF1, ATP5F1E, UXT, MYDGF, CUTA, RPL36, SELENOW, RNPS1, ANKRD17, CTNNBIP1, NFE2L1, PSMD8, TSPO, CYSTM1, ATP5F1A, NICOL1, NUDC, RAB7A, FAM114A1, PDIA6, DBI, CIAO2B, MSI2, SMARCA4, MAP7D1, UQCRQ, PTPN2, VPS28, GPM6A, RPL7A, CDC123, RNF34, HMGN3, COPS9, COPS5, SLIRP, TCEA1, LRRFIP1, EEF1D, MRPL51, DCTN1, FMNL2, SNRNP70, MAP4K4, ATP5PO, PAXBP1, MT-ND4L, RAB5C, COX6A1, PRRC1, SOX4, REST, TSC22D1, HIGD2A, KDELR2, ARHGEF12, VPS35, CAPZB, SF3A1, NDUFB2, KDELR1, BRD7, ZNF800, PDAP1, CRK, PHLDA1, NAA35, TRAPPC1, LAPTM4A, ATP2B1, KLHL9, PHF20, APOE, MRPS6, CRIPT, TRIP6, MMP2, PSMD10, MDH2, SOX2, C12orf43, PPIA, EIF4A1, SRA1, DNAJC15, OGA, DMXL1, SRI, NDUFA1, MYEF2, SLC25A6, NDUFA11, LAP3, CHTOP, MAP1LC3B, XRCC5, SMARCC2, PGLS, SH3BGRL, CST3, MT1X, TMEM203, MTX2, LMO4, TIPRL, DYNC1I2, TMEM167A, MYCBP2, SERP1, LPP, DHX36, TXNDC17, MALSU1, EIF4G3, CSTB, MT-ND4, S100B, MON2, WDR1, RPL18, RRP9, MARCKS, MT-CYB, RPS19BP1, RAB6A, HSBP1, BEX3, MAGED1, MRPL40, PARP1, PRPF8, PHF6, NFIC, ACSL3, LONP2, TIMP1, ERI3, NDUFC1, PMP2, CKB, ZMYND8, RPL6, SETBP1, COX4I1, TMED10, KRT10, RPS27L, BSG, MRPL18, TMED2, TSLIG1, CLTC, ATP1A1, DDR1, MRPL49, GNG12, ATP5IF1, EIF4A2, PLRG1, KIF1B, RAC1, NDUFS5, MAP1B, SEC11A, CDH2, MRPL57, NAA38, RHOQ, TIMM13, CALU, LEPROTL1, MTA1, RPL21, CDK4, NOP53, COX7A2L, UQCR11, TUT4, RNF216, NCOA2, SLTM, ATP5MJ, TARDBP, PHPT1, ARCN1, VCL, PCM1, NQO1, MDM2, PCMT1, CFAP20, CCDC85B, ARL8B, SERPINE2, SMARCC1, FYN, SUMO1, SRP19, MXRA7, FAM133B, CCT7, CAV1, DST, MYL6B, NOSIP, GSK3A, NRBF2, MACF1, EIF4EBP1, RPL26, EMC2, TCF25, SRP14, RPL41, ZNF148, COMMD6, HS2ST1, KHDRBS1, SPARCL1, GALNT2, LDHB, ACTN4, CTNNA1, RPL23A, APPL1, CIB1, RUVBL2, BBLN, ATF4, TMA7, LARP7, HINT2, SLC1A3, CXXC5, RB1CC1, MRPL15, CNOT6, PPP6C, AQP4, ZC3H13, GDI2, AKR7A2, COX17, NUPR1, GOLGA4, MT-CO3, ATP5F1D, LSM14A, ZNHIT1, SLC25A39, PHAX, UBE2V2, PTN, SELENOK, NPTN, EMC7, DNAJB1, SUMO3, PTPRZ1, MAPRE1, UXS1, HADHA, SYNM, UQCRH, PFN2, EIF5B, PNISR, EIF4B, PACSIN2, CHCHD2, PUF60, TRAPPC2L, MPLKIP, RPS29, ZNF106, HCFC1R1, ILF2, AGPAT5, AP1G1, GIGYF2, GRSF1, FLII, ADRM1, NDUFB5, COPG1, APP, GCC2, GLUL, OCIAD2, MBD6, SLC39A7, WDFY1, VPS16, PBDC1, MT-ATP6, NDUFS1, TXN, NME4, HNRNPUL2, CCDC90B, TMSB4X, CD99, RPL13A, UBE2H, MIER1, MT-CO2, GUK1, NACA, PIAS2
Column: 41467_2020_18582_MOESM5_ESM.xlsx-3D_12h-gene_2
Caption: Our data demonstrate that **3**  Supplementary Data 3

Paper: PMC7511976 (part 2 of 5)
